Gene lists read by software from the paper's tables and supplementary files (Rummagene). Names were converted to human gene symbols, whatever the organism studied; row order is not kept.

Genes (18): SMARCC2, ERCC2, POLR2A, ILF3, SMARCA4, POLR2B, EEF1D, TAF15, BCL11B, RFC1, BTAF1, SMARCB1, KPNB1, ILF2, LMNB1, NPM1, YBX1, PPP1CC
Column: 1742-4690-6-47.nxml--Symbol
Caption: respective associated proteins were eluted and separated by SDS-PAGE (Figure 2). A total of **1**  Previously characterised Tat interaction partnersBRG1INI1BAF170CTIP2ILF2ILF3YBX1POLR2ATAF15ERCC2POLR2BBTAF1c1qbpNPM1EEF1DCDC2PPP1CCRFC1LMNBKPNB1

Genes (175): DDX21, PAF1, KMT2A, NAT10, PLK1, BAZ1B, UBTF, MTA3, LUC7L3, PRPF8, ZAP70, PNN, POLR2A, MCM6, GTF3C5, MBD2, DDX24, RANGAP1, DMAP1, SSRP1, EEF1A1, PDS5B, ZNF512, LMNB1, MYH9, CDC5L, NUCLEOLIN, ZNF384, CDCA7L, CHD4, SNRNP200, ORC4, DAP3, HDAC2, TUFM, DHX15, SMC3, ADAR, GTF3C4, TAF15, EMD, SMARCA4, GNL3, SMC2, BZW2, NUP85, MCM3, ARID1A, NUMA1, GATAD2A, BCL11B, ACIN1, EP400, SPEN, SIN3A, AATF, PHB1, LUC7L2, RFC1, NSD2, SMARCC2, BTAF1, SAP18, SENP3, ZNF638, TRRAP, KPNA2, TBL3, RPP30, RBBP7, MYEF2, PUM3, RUVBL2, MLH1, NOP58, PBRM1, YBX1, EIF3E, XPO1, CDCA7, DNTTIP2, IKZF1, KIF22, HNRNPH1, DYNC1LI1, TOP2A, NUP153, HLTF, DPF2, HDAC1, SOX4, SMARCB1, RBBP4, ORC5, MTA2, MBD3, LBR, ERCC2, RFC2, SMC4, RBM39, YY1, RUVBL1, PHB2, FBL, CAND1, DHX9, RBM14, RBBP6, GTPBP4, PPP1CC, DDX5, RACK1, THOC1, KPNB1, HNRNPF, NEK7, NUP205, SUPT16H, HP1BP3, STAU2, POLR2B, MATR3, RAN, SF3B1, ILF2, HNRNPM, RBM17, UTP6, WDR5, SUZ12, ACTL6A, GIMAP1, PES1, TOR1AIP1, ILF3, NPM1, SF3B3, MEAF6, EIF3F, NOP56, DDX18, DDX3X, EIF3A, PABPC1, EEF1D, NUP88, CBX4, BRD3, RANBP2, EDC4, HNRNPD, DDX19B, BRD2, CCNB2, CXXC1, GCN1, MCM7, EIF3B, KAT7, NUP93, CHD8, MTA1, RNF213, SMARCA5, AHCTF1, BRIX1, NCAPH, NUP98, RNF6, ANAPC7, PDS5A, YEATS4, DIMT1, RUNX1
Column: 1742-4690-6-47-S1.xls-Sheet1-SYMBOL
Caption: respective associated proteins were eluted and separated by SDS-PAGE (Figure 2). A total of **1**  Additional file 1List of the 183 components of the Tat nuclear interactome in Jurkat identified by GST pull-down combined with LC-MS/MS. Amino acid coverage (Coverage%), number of MS/MS peptides used for the identification (MS/MS peptide no), TurboSEQUEST score, Genebank accession number and gene ontology (GO) analysis (cellular process) for each identification are indicated  Click here for file

Paper: PMC2702331
